Source: Rummagene, which extracts columns of genes from supplementary tables. Genes are given as human symbols even where the study used another organism, and not in the table's order.

Genes (23): ABL1 ABL2 ACTR5 AKT1 ALK ANK3 ARID1A ARID2 ASXL1 ATM ATRX BCL2 BCL6 BCOR BIRC3 BRAF CALR CARD11 CBL CCND1 TNFSF13B TP53 XPO1
Column: 12885_2023_11543_MOESM1_ESM.docx-0-ABCA12
Caption: TET2, TP53, WT1, STAG2, SETBP1, ETV6, JAK2, CALR, MPL, SH2B3, and CSF3R (Supplement. Table **S1**)  Supplementary Material 1

Genes (22): CD101 CDC27 CDK4 CDKN2A CDKN2B CEBPA CHD1 CRBN CREBBP CRLF2 CSF1R CSF3R CUX1 CXCL12 CXCR4 CYLD DDB1 DDX18 DDX3X IL3RA TRAF3 ZEB2
Column: 12885_2023_11543_MOESM1_ESM.docx-0-CCND3
Caption: TET2, TP53, WT1, STAG2, SETBP1, ETV6, JAK2, CALR, MPL, SH2B3, and CSF3R (Supplement. Table **S1**)  Supplementary Material 1

Genes (22): DNM2 DNMT1 DNMT3A EBF1 ECT2L EED EGFR EP300 EPHA7 ETV6 EZH2 FAT1 FAT4 FBXW7 FGFR3 FLT3 GATA1 GATA2 MECOM TENT5C U2AF1 ZRSR2
Column: 12885_2023_11543_MOESM1_ESM.docx-0-DIS3
Caption: TET2, TP53, WT1, STAG2, SETBP1, ETV6, JAK2, CALR, MPL, SH2B3, and CSF3R (Supplement. Table **S1**)  Supplementary Material 1

Genes (22): GNAS HMGA2 HMGB1 HRAS ID2 IDH1 IDH2 IL7R IRF4 IRF6 JAK1 JAK2 JAK3 KDM2B KDM5A KDM6A KIT KRAS LMO1 LMO2 UBA2 WT1
Column: 12885_2023_11543_MOESM1_ESM.docx-0-GATA3
Caption: TET2, TP53, WT1, STAG2, SETBP1, ETV6, JAK2, CALR, MPL, SH2B3, and CSF3R (Supplement. Table **S1**)  Supplementary Material 1

Genes (21): KMT2A KMT2C KMT2E MDM2 MEF2B MMD2 MN1 MPL MTAP MYC MYD88 MYH11 NF1 NFKB2 NOTCH1 NOTCH2 NPM1 NRAS NSD2 NT5C2 TLX3
Column: 12885_2023_11543_MOESM1_ESM.docx-0-MAP2K1
Caption: TET2, TP53, WT1, STAG2, SETBP1, ETV6, JAK2, CALR, MPL, SH2B3, and CSF3R (Supplement. Table **S1**)  Supplementary Material 1

Genes (22): PAX5 PDGFRA PDGFRB PHF6 PICALM PKM PRDM1 PRMT5 PRPF40B PTEN PTPN11 RAD21 RB1 RELN RHOA ROS1 RUNX1 RUNX2 SAMHD1 SETBP1 SPI1 XBP1
Column: 12885_2023_11543_MOESM1_ESM.docx-0-NUP98
Caption: TET2, TP53, WT1, STAG2, SETBP1, ETV6, JAK2, CALR, MPL, SH2B3, and CSF3R (Supplement. Table **S1**)  Supplementary Material 1

Genes (17): SF1 SF3A1 SF3B1 SH2B3 SOCS1 SOX4 SRSF2 STAG1 STAG2 STAT3 SUZ12 SYK TAL1 TCF3 TET1 TET2 TNFAIP3
Column: 12885_2023_11543_MOESM1_ESM.docx-0-SETD2
Caption: TET2, TP53, WT1, STAG2, SETBP1, ETV6, JAK2, CALR, MPL, SH2B3, and CSF3R (Supplement. Table **S1**)  Supplementary Material 1

Paper: PMC10598966
